Paper: PMC12020376
Gene lists read by software from the paper's tables and supplementary files (Rummagene). Names were converted to human gene symbols, whatever the organism studied; row order is not kept.

Column: 12884_2025_Article_7608.nxml-Table_2-eQTLData; 12884_2025_Article_7608.nxml-Table_2-Chr
Genes (5): ACAD10 CCHCR1 MUTYH SH2B3 TMEM116

Column: 12884_2025_Article_7608.nxml-Table_3-eQTLData; 12884_2025_Article_7608.nxml-Table_3-Chr
Genes (18): AAR2 C9orf78 CAPN12 CNPY3 CSK CTSW ERAP2 FIBP GRB10 HSD17B1 MAPKAPK5 MCM6 MFHAS1 PHETA1 RNASEH2C SNX32 TOR1B ZFP36L2

Column: 12884_2025_7608_MOESM1_ESM.xlsx-Supplementary_Table_S2-Supplementary_Table_S2_Gene_probes_for_Uterus_with_pleiotropic_causality_with_Pre-eclampsia; 12884_2025_7608_MOESM1_ESM.xlsx-Supplementary_Table_S6-Supplementary_Table_S6_Gene_probes_for_Uterus_with_pleiotropic_causality_with_Pregnancy_hypertension
Genes (798): A4GNT ABCD3 ABHD12 ABO ACCS ACP6 ACTR1B ACYP2 ADA2 ADAD2 ADAM22 ADAM32 ADAT1 ADGRG7 ADHFE1 ADORA2B AGA AGAP4 AGAP6 AGAP9 AHI1 AKAP3 AKR1C2 ALDH16A1 ALDH8A1 ALDH9A1 ALOX15 AMACR AMH AMPD3 AMT ANAPC13 ANAPC4 ANKRD36B ANKRD65 ANO5 AP3B2 AP3S2 AP4M1 APIP APOBEC3G APOL4 ARFIP1 ARHGEF35 ARL16 ARL17A ARMS2 ARSA ART5 AS3MT ASAH2 ASCL5 ASPG ATAD3B ATG10 ATP13A4 ATP23 ATP5IF1 ATP5MC2 ATP5MJ ATP6V1E2 ATP6V1G2 BAK1 BBS2 BCR BDH2 BEND6 BKGD BLTP3A BPI BTBD16 BTN3A1 BTN3A2 C15orf40 C19orf44 C1GALT1 C1QL3 C1orf174 C2orf92 CABCOCO1 CADPS2 CAPG CAPN12 CAPN8 CAPN9 CARD14 CASP7 CAST CAVIN3 CBLN1 CBLN3 CBS CCDC110 CCDC116 CCDC122 CCDC169 CCDC32 CCDC40 CCDC57 CCDC82 CCHCR1 CCT6B CCT8 CCZ1 CCZ1B CD151 CD164L2 CD207 CD22 CD5 CD52 CDC16 CDC25A CDC25B CDC26 CDCA7 CDH23 CDK10 CDK11A CDO1 CENPP CENPQ CENPX CEP192 CEP63 CER1 CERS4 CES1 CFAP210 CFAP43 CGGBP1 CHAF1A CHAF1B CHPT1 CHRAC1 CHST13 CHURC1 CIAO3 CIB1 CISD2 CKS2 CLDN23 CLEC12A CLEC18A CLEC4F CLHC1 CLUL1 CLXN CNGA1 CNGA4 CNKSR1 COA6 COL21A1 COQ5 CPNE1 CPSF1 CPT1B CRB2 CRELD1 CRHR2 CRIPTO CSGALNACT2 CSTB CTSH CTSW CWF19L1 CYP27C1 CYP2D6 CYP4F11 CYP4V2 D2HGDH DAGLB DBF4B DDT DDTL DDX11 DDX31 DDX55 DECR2 DEMA1 DENND3 DHFR DHODH DHRS4 DHRS4L2 DISP2 DLG5 DMRT2 DNA2 DNAAF3 DNAJC15 DNLZ DPH1 DPYSL4 DRAM2 DRC2 DRC8 DRICH1 DSCC1 DUS3L DYNLT2B EBPL ECHDC3 ECI2 EDEM3 EFCAB13 EFHB EIF2A EIF2B2 ELAC2 EMC1 EMP2 EPHB1 ERAP2 ERCC3 ERCC6 ERV3-1 ESPNL ETFDH EVPL EXOSC6 FAH FAHD1 FAM228B FAM47E FANCA FANCG FARP2 FBF1 FBLL1 FBN2 FBXO39 FCGRT FEM1A FFAR1 FIGNL1 FIS1 FKRP FLCN FLG FLYWCH1 FMO2 FN3KRP FNDC9 FOXD4 FOXRED1 FRRS1L FSIP2 FTCDNL1 FTSJ3 G6PC2 GAA GABRB3 GALNT3 GALNT8 GATC GATD3 GBP3 GBP7 GCC2 GDPGP1 GET1 GFM1 GGACT GGH GLB1L3 GLIPR1L2 GMPPB GNG10 GOLGA6L4 GOLGA6L9 GOLGA8A GOLGA8B GOLGA8M GOLGA8N GOLGA8O GOLGA8Q GPR17 GPR180 GPX7 GRHPR GRK4 GSKIP GSTM3 GSTM5 GSTO2 GSTT2 GSTT2B GSTZ1 GTF2A1L GTF2H2 GTF2H4 GTF2IRD2 GTPBP10 H3-3A HAUS4 HDAC10 HDHD3 HEATR3 HELB HEPHL1 HFM1 HLA-C HLA-DOB HLA-DQA1 HLA-DQA2 HLA-DQB1 HLA-DQB2 HLA-DRB5 HNRNPA1L2 HRNR HSD17B12 HTATIP2 HYAL3 IDUA IFIT5 IFT38 IFT74 IKBIP IL32 INPP5E INTS1 IQCB1 IQGAP1 IQSEC3 IRAG2 ITGB3BP ITPA ITPRID1 KCNK1 KIAA0753 KIAA1143 KIF25 KLHDC8B KLKB1 KNOP1 KNSTRN KRI1 L3HYPDH LAMC2 LARS1 LASP1NB LBHD1 LBX2 LCA5L LCN12 LDHC LIAT1 LIMD1 LINS1 LOC124902694 LRCH4 LRCOL1 LRMDA LRPPRC LRRC23 LRRC37A LRRC37A2 LRRC46 LRRC57 LRRC61 LRRIQ3 LRWD1 LSG1 LSMEM1 LY6G5B LY75 LYNX1 MAEA MAG MAN2C1 MAP1B MAP2K5 MAPDA MAPK12 MAPK13 MARCHF1 MAST2 MASTL MCHR1 MCOLN2 MDGA1 MED24 MED28 MERTK METTL18 METTL26 METTL27 METTL2B MGMT MGRN1 MICA MICB MIF MIPEP MRAP2 MRE11 MRI1 MROH6 MRPL21 MRPL23 MRPL34 MRPL35 MRPL39 MRPL41 MRPL43 MRPL51 MRPS10 MRPS7 MRPS9 MS4A14 MSH2 MTERF4 MTHFS MTRF1L MUC20 MUL1 MX1 MXD3 MXRA7 MYCBPAP MYL5 MYLK2 MYLK4 MYOM2 NAAA NADSYN1 NAPG NAPRT NARF NBPF3 NCKIPSD NDUFA6 NDUFAF4 NDUFS5 NDUFV3 NEIL2 NELFCD NHSL1 NLRC3 NME1 NME2 NME7 NMRK1 NOMO3 NOS2 NPHP3 NPIPA1 NPIPA5 NPIPB2 NPRL3 NQO2 NSA2 NSUN2 NSUN6 NT5C3B NTAQ1 NTNG1 NTPCR NUDT13 NUDT2 NUDT8 NUP107 NUP42 NUP54 NUP85 NUPR2 NUTM2A NUTM2B NUTM2E OCLN OPN1SW OR7D2 PACRG PAK1 PAM16 PCGF3 PCNX1 PDCD1LG2 PERM1 PEX5 PEX6 PGPEP1 PHYHD1 PIGB PIGP PIGZ PILRA PILRB PIP5KL1 PITRM1 PKDREJ PLA2G4C PLAAT3 PLGLB1 PLGRKT PLPP2 PLPP7 PM20D1 PNMA8A PNP POFUT3 POGLUT1 POLI POLR1B POLR1D POLR2J2 POM121 POMZP3 POR POU2F3 PPA1 PPCDC PPDPF PPFIA1 PPIE PPIL2 PPIL3 PPM1N PRELID3A PRH1 PRKD3 PRPSAP2 PRR4 PSMF1 PSMG4 PSORS1C2 PSPH PTGR1 PTGR2 PTPN5 PTTG1IP PWP2 PYROXD2 QDPR QRSL1 QTGAL RAB40C RALGAPA1 RBL2 RBM23 RBM6 RCCD1 RCVRN REELD1 RFC4 RFT1 RFX8 RGPD1 RGPD8 RGS11 RHBDL1 RHD RHOD RIBC2 RMI2 RNF207 ROBO3 RPA2 RPL36AL RPL8 RPL9 RPS18 RPS23 RPS26 RRM1 RSPO4 RTN1 SAP25 SAXO2 SCAMP5 SCAPER SCN2A SCRN2 SDCBP2 SDCCAG8 SEC14L4 SEC14L6 SEPTIN12 SEPTIN2 SERF1A SERHL2 SERPIND1 SETD9 SF3A3 SF3B2 SFMBT1 SFXN4 SGCA SH3BGR SH3YL1 SHMT1 SHPK SIGLEC12 SIGLEC16 SIRAL2 SIRPB1 SKIC2 SLC18B1 SLC22A15 SLC22A31 SLC23A3 SLC25A34 SLC25A41 SLC25A51 SLC26A1 SLC28A2 SLC2A14 SLC35D1 SLC35E2B SLC39A10 SLC5A11 SLC67A1 SLC68A1 SLC6A1 SLC7A9 SLC9A3 SLC9D1 SLIT1 SMDT1 SMIM19 SMOC2 SMTNL1 SNAP29 SNRNP25 SNUPN SNX16 SNX19 SNX31 SOHLH2 SPATA20 SPC25 SPDL1 SPDYE12 SPG21 SPINK2 SPIRE2 SPMIP8 SPSB2 SPTBN5 SPTSSB SQOR SRD5A3 SRR ST7L STAT4 STON1-GTF2A1L STOX1 STX2 STYXL1 SULT1A2 SULT1C2 SURF1 SURF6 SUSD1 SVIP SYCE1L SYN2 SYNJ2BP TAF1C TAMM41 TAPBPL TAS2R20 TAS2R4 TAS2R43 TATDN3 TBX6 TCF21 TCTN2 TDRD6 THAP5 THNSL2 THOC3 THOC5 TIMM10 TIMM44 TIPIN TLE6 TMEM144 TMEM230 TMEM50B TMEM80 TMPRSS9 TNKS2 TNNI3K TONSL TP53I13 TPRA1 TPSD1 TRABD2A TRAP1 TRAPPC4 TRDMT1 TRIB3 TRIM4 TRIM66 TRIM69 TRPV2 TSFM TSPAN10 TSPO TSPYL5 TSTD1 TTC12 TTC32 TTC38 TTC4 TTLL12 TUFM TUT4 TVP23B TXLNB TXNL4A U2AF1L4 UFSP2 UNC45B UNC5D UPK3B USP6 UTP11 UTS2B UVSSA VARS2 VPS28 VPS53 VPS8 VSIG8 VXN WASHC1 WASHC2C WDR11 WDR18 WDR5 WDR90 WDSUB1 WFDC10B WFDC3 WFIKKN1 WRAP73 XKR9 XPNPEP3 XRCC2 XRRA1 YBEY YEATS4 YPEL3 YTHDC2 ZC3H3 ZFAND2A ZFP1 ZFP57 ZFYVE19 ZGRF1 ZNF100 ZNF107 ZNF124 ZNF132 ZNF160 ZNF181 ZNF223 ZNF232 ZNF25 ZNF257 ZNF266 ZNF304 ZNF320 ZNF322 ZNF334 ZNF391 ZNF417 ZNF429 ZNF454 ZNF500 ZNF528 ZNF534 ZNF556 ZNF559 ZNF575 ZNF584 ZNF587 ZNF589 ZNF600 ZNF660 ZNF717 ZNF718 ZNF749 ZNF761 ZNF763 ZNF77 ZNF772 ZNF83 ZNF880 ZNG1A ZNG1B ZNHIT6 ZP3 ZSCAN23 ZXDC

Column: 12884_2025_7608_MOESM1_ESM.xlsx-Supplementary_Table_S2-Unnamed_2; 12884_2025_7608_MOESM1_ESM.xlsx-Supplementary_Table_S6-Unnamed_2
Genes (791): A4GNT ABCD3 ABHD12 ABO ACCS ACP6 ACTR1B ACYP2 ADA2 ADAD2 ADAM22 ADAM32 ADAT1 ADGRG7 ADHFE1 ADORA2B AGA AGAP4 AGAP6 AHI1 AKAP3 AKR1C2 ALDH16A1 ALDH8A1 ALDH9A1 ALOX15 AMACR AMH AMPD3 AMT ANAPC13 ANAPC4 ANKRD36B ANKRD65 ANO5 AP3B2 AP3S2 AP4M1 APIP APOBEC3G APOL4 ARFIP1 ARHGEF35 ARL16 ARL17A ARMS2 ARSA ART5 AS3MT ASAH2 ASCL5 ASPG ATAD3B ATG10 ATP13A4 ATP23 ATP5IF1 ATP5MC2 ATP5MJ ATP6V1E2 ATP6V1G2 BAK1 BBS2 BCR BDH2 BEND6 BKGD BLTP3A BPI BTBD16 BTN3A1 BTN3A2 C15orf40 C19orf44 C1GALT1 C1QL3 C1orf174 CABCOCO1 CADPS2 CAPG CAPN12 CAPN8 CAPN9 CARD14 CASP7 CAST CAVIN3 CBLN1 CBLN3 CBS CCDC110 CCDC116 CCDC122 CCDC169 CCDC32 CCDC40 CCDC57 CCDC82 CCHCR1 CCT6B CCT8 CCZ1 CCZ1B CD151 CD164L2 CD207 CD22 CD5 CD52 CDC16 CDC25A CDC25B CDC26 CDCA7 CDH23 CDK10 CDK11A CDO1 CENPP CENPQ CEP192 CEP63 CER1 CERS4 CES1 CFAP210 CFAP43 CGGBP1 CHAF1A CHAF1B CHPT1 CHRAC1 CHST13 CHURC1 CIAO3 CIB1 CISD2 CKS2 CLDN23 CLEC12A CLEC18A CLEC4F CLHC1 CLUL1 CLXN CNGA1 CNGA4 CNKSR1 COA6 COL21A1 COQ5 CPNE1 CPSF1 CPT1B CRB2 CRELD1 CRHR2 CRIPTO CSGALNACT2 CSTB CTSH CTSW CWF19L1 CYP27C1 CYP2D6 CYP4F11 CYP4V2 D2HGDH DAGLB DBF4B DDT DDTL DDX11 DDX31 DDX55 DECR2 DEMA1 DENND3 DHFR DHODH DHRS4 DHRS4L2 DISP2 DLG5 DMRT2 DNA2 DNAAF3 DNAJC15 DNLZ DPH1 DPYSL4 DRAM2 DRC2 DRC8 DRICH1 DSCC1 DUS3L DYNLT2B EBPL ECHDC3 ECI2 EDEM3 EFCAB13 EFHB EIF2A EIF2B2 ELAC2 EMC1 EMP2 EPHB1 ERAP2 ERCC3 ERCC6 ERV3-1 ESPNL ETFDH EVPL EXOSC6 FAH FAHD1 FAM228B FAM47E FANCA FANCG FARP2 FBF1 FBLL1 FBN2 FBXO39 FCGRT FEM1A FFAR1 FIGNL1 FIS1 FKRP FLCN FLG FLYWCH1 FMO2 FN3KRP FNDC9 FOXD4 FOXRED1 FRRS1L FSIP2 FTCDNL1 FTSJ3 G6PC2 GAA GABRB3 GALNT3 GALNT8 GATC GATD3 GBP3 GBP7 GCC2 GDPGP1 GET1 GFM1 GGACT GGH GLB1L3 GLIPR1L2 GMPPB GNG10 GOLGA6L4 GOLGA6L9 GOLGA8A GOLGA8B GOLGA8M GOLGA8N GOLGA8O GOLGA8Q GPR17 GPR180 GPX7 GRHPR GRK4 GSKIP GSTM3 GSTM5 GSTO2 GSTT2 GSTT2B GSTZ1 GTF2A1L GTF2H2 GTF2H4 GTF2IRD2 GTPBP10 H3-3A HAUS4 HDAC10 HDHD3 HEATR3 HELB HEPHL1 HFM1 HLA-C HLA-DOB HLA-DQA1 HLA-DQA2 HLA-DQB1 HLA-DQB2 HLA-DRB5 HNRNPA1L2 HRNR HSD17B12 HTATIP2 HYAL3 IDUA IFIT5 IFT38 IFT74 IKBIP IL32 INPP5E INTS1 IQCB1 IQGAP1 IQSEC3 IRAG2 ITGB3BP ITPA ITPRID1 KCNK1 KIAA0753 KIAA1143 KIF25 KLHDC8B KLKB1 KNOP1 KNSTRN KRI1 L3HYPDH LAMC2 LARS1 LASP1NB LBX2 LCA5L LCN12 LDHC LIAT1 LIMD1 LINS1 LRCH4 LRCOL1 LRMDA LRPPRC LRRC23 LRRC37A LRRC37A2 LRRC46 LRRC57 LRRC61 LRRIQ3 LRWD1 LSG1 LSMEM1 LY6G5B LY75 LYNX1 MAEA MAG MAN2C1 MAP1B MAP2K5 MAPDA MAPK12 MAPK13 MAST2 MASTL MCHR1 MCOLN2 MDGA1 MED24 MED28 MERTK METTL18 METTL26 METTL27 METTL2B MGMT MGRN1 MICA MICB MIF MIPEP MRAP2 MRE11 MRI1 MROH6 MRPL21 MRPL23 MRPL34 MRPL35 MRPL39 MRPL41 MRPL43 MRPL51 MRPS10 MRPS7 MRPS9 MS4A14 MSH2 MTERF4 MTHFS MTRF1L MUC20 MUL1 MX1 MXD3 MXRA7 MYCBPAP MYL5 MYLK2 MYLK4 MYOM2 NAAA NADSYN1 NAPG NAPRT NARF NBPF3 NCKIPSD NDUFA6 NDUFAF4 NDUFS5 NDUFV3 NEIL2 NELFCD NHSL1 NLRC3 NME1 NME1-NME2 NME7 NMRK1 NOMO3 NOS2 NPHP3 NPIPA1 NPIPA5 NPRL3 NQO2 NSA2 NSUN2 NSUN6 NT5C3B NTAQ1 NTNG1 NTPCR NUDT13 NUDT2 NUDT8 NUP107 NUP42 NUP54 NUP85 NUPR2 NUTM2A NUTM2B NUTM2E OCLN OPN1SW OR7D2 PACRG PAK1 PALM2AKAP2 PAM16 PCGF3 PCNX1 PDCD1LG2 PDPK1 PERM1 PEX5 PEX6 PGPEP1 PHYHD1 PIGB PIGP PIGZ PILRA PILRB PIP5KL1 PITRM1 PKDREJ PLA2G4C PLAAT3 PLGLB1 PLGRKT PLPP2 PLPP7 PM20D1 PMS2 PNMA8A PNP POFUT3 POGLUT1 POLI POLR1B POLR1D POLR2J2 POM121 POMZP3 POR POU2F3 PPA1 PPCDC PPDPF PPFIA1 PPIE PPIL2 PPIL3 PPM1N PRELID3A PRH1 PRKD3 PRPSAP2 PRR4 PSMF1 PSMG4 PSORS1C2 PSPH PTGR1 PTGR2 PTPN5 PTTG1IP PWP2 PYROXD2 QDPR QRSL1 QTGAL RAB40C RALGAPA1 RBL2 RBM23 RBM6 RCCD1 RCVRN RFC4 RFT1 RFX8 RGPD1 RGPD8 RGS11 RHBDL1 RHD RHOD RIBC2 RMI2 RNF207 ROBO3 RPA2 RPL36AL RPL8 RPL9 RPS18 RPS23 RPS26 RRM1 RSPO4 RTN1 SAP25 SAXO2 SCAMP5 SCAPER SCN2A SCRN2 SDCBP2 SDCCAG8 SEC14L4 SEC14L6 SERF1A SERHL2 SERPIND1 SETD9 SF3A3 SF3B2 SFMBT1 SFXN4 SGCA SH3BGR SH3YL1 SHMT1 SHPK SIGLEC12 SIGLEC16 SIRAL2 SIRPB1 SKIC2 SLC18B1 SLC22A15 SLC22A31 SLC23A3 SLC25A34 SLC25A41 SLC25A51 SLC26A1 SLC28A2 SLC2A14 SLC35D1 SLC35E2B SLC39A10 SLC5A11 SLC67A1 SLC68A1 SLC6A1 SLC7A9 SLC9A3 SLC9D1 SLIT1 SMDT1 SMIM19 SMOC2 SMTNL1 SNAP29 SNRNP25 SNUPN SNX16 SNX19 SNX31 SOHLH2 SPATA20 SPC25 SPDL1 SPG21 SPINK2 SPIRE2 SPMIP8 SPSB2 SPTBN5 SPTSSB SQOR SRD5A3 SRR ST7L STAT4 STON1-GTF2A1L STOX1 STX2 STYXL1 SULT1A2 SULT1C2 SURF1 SURF6 SUSD1 SVIP SYCE1L SYN2 SYNJ2BP TAF1C TAMM41 TAPBPL TAS2R14 TAS2R20 TAS2R4 TAS2R43 TATDN3 TBX6 TCF21 TCTN2 TDRD6 THAP5 THNSL2 THOC3 THOC5 TIMM10 TIMM44 TIPIN TLE6 TMEM144 TMEM230 TMEM50B TMEM80 TMPRSS9 TNKS2 TNNI3K TONSL TP53I13 TPRA1 TPSD1 TRABD2A TRAP1 TRAPPC4 TRDMT1 TRIB3 TRIM4 TRIM66 TRIM69 TRPV2 TSFM TSPAN10 TSPO TSPYL5 TSTD1 TTC12 TTC32 TTC38 TTC4 TTLL12 TUFM TUT4 TVP23B TXLNB TXNL4A U2AF1L4 UFSP2 UNC45B UNC5D UPK3B USP6 UTP11 UTS2B UVSSA VARS2 VPS28 VPS53 VPS8 VSIG8 VXN WASHC2C WDR11 WDR18 WDR5 WDR90 WDSUB1 WFDC10B WFDC3 WFIKKN1 WRAP73 XKR9 XPNPEP3 XRCC2 XRRA1 YBEY YEATS4 YPEL3 YTHDC2 ZC3H3 ZFAND2A ZFP1 ZFP57 ZFYVE19 ZGRF1 ZNF100 ZNF107 ZNF124 ZNF132 ZNF160 ZNF181 ZNF223 ZNF232 ZNF25 ZNF254 ZNF257 ZNF266 ZNF304 ZNF320 ZNF322 ZNF334 ZNF391 ZNF417 ZNF429 ZNF454 ZNF500 ZNF528 ZNF534 ZNF556 ZNF559 ZNF575 ZNF584 ZNF587 ZNF589 ZNF600 ZNF660 ZNF717 ZNF718 ZNF749 ZNF761 ZNF763 ZNF77 ZNF772 ZNF83 ZNF880 ZNG1A ZNG1B ZNHIT6 ZP3 ZSCAN23 ZXDC

Column: 12884_2025_7608_MOESM1_ESM.xlsx-Supplementary_Table_S4-Supplementary_Table_S4_Gene_probes_for_Kidney_Cortex_with_pleiotropic_causality_with_Pre-eclampsia
Genes (289): A3GALT2 AASDH ABO ACCS ACE ACOT2 ACP6 ADA2 ADORA2B AGAP4 AGAP9 AHI1 AKR1C2 AMH ANXA13 AP1S1 AP3B2 AP3S2 APIP ARL16 ARL17A ARL6IP5 ASAH2 ATAD3B ATP23 BCL2L14 BORCS7 BTNL3 C15orf40 C1GALT1 C1QL3 C1orf174 C4A CABCOCO1 CASP9 CBLN3 CCDC154 CCDC32 CCDC40 CCDC57 CCDC82 CCHCR1 CCZ1 CCZ1B CEACAM19 CEP104 CEP192 CGGBP1 CHURC1 CIB2 CIMIP2A CLEC12A CLEC18A COL22A1 CPNE1 CPSF1 CR2 CRIPTO CSGALNACT2 CSTB CWF19L1 CYP2D6 DBF4B DDTL DDX11 DEMA1 DLG5 DNAJC15 DNAJC18 DRC8 DRD2 DRICH1 DUS3L EBPL EMC9 EPS8L1 ERAP1 ERAP2 ERV3-1 ESPL1 EXOSC6 FABP2 FAM47E FGF5 FIGNL1 FKRP FLYWCH1 FMO4 FN3KRP FOXRED1 G6PC2 GATD3 GBP3 GLIPR1L2 GNMT GPC5 GPR108 GPR17 GPX7 GRIA4 GRK4 GRTP1 GSDMA GSTM3 GSTT2 GSTT2B GTF2A1L GTF2H2 H3-3A HAUS4 HIBCH HLA-A HLA-C HLA-DOB HLA-DQA2 HLA-DQB1 HLA-DQB2 HLA-DRB5 HLF HSD17B12 IFI27L2 IFRD1 IGHMBP2 IQGAP1 ITGB3BP KANSL2 KIF6 KNOP1 KNSTRN KRT23 L3MBTL3 LARS1 LCA5L LDHC LIAT1 LRRC37A LRRC37A2 LSG1 LSM7 LY75 LYNX1 LYSMD4 MAB21L4 MAN2C1 MARCHF2 MASTL MCM8 MDGA1 METTL27 MICA MIF MORN1 MPV17L MRE11 MRPL19 MRPL21 MRPL23 MRPS10 MTRF1L MXRA7 MYLK4 MYRFL NAAA NAPRT NBPF3 NDUFA10 NDUFS5 NLRP2 NME7 NMRK1 NOL10 NPHP3 NPIPB2 NSA2 NSUN2 NUP54 NUP85 ODAD1 PCDHB8 PCGF3 PCP2 PEX6 PGGHG PHLPP2 PIK3C3 PILRA PILRB PLAAT2 PM20D1 PNMA8A POMZP3 PON2 PPIE PPIL3 PPM1E PRELID1 PRH1 PRPF4 PRR15L PSCA PSD4 PSG4 PSG5 PSORS1C1 PWP2 PYROXD2 QRSL1 RALGAPA1 RBM6 RGPD8 RHD RMI2 RPA2 RPL9 RPS26 RRP7A SCAPER SEC14L6 SEPTIN2 SERF1A SETD9 SFXN4 SIRAL2 SLC13A5 SLC25A26 SLC25A41 SLC35E2B SMIM19 SNX16 SNX19 SOHLH2 SPATA20 SPIRE2 SPSB2 SPTBN5 SRD5A3 SRR STX2 SURF1 SYCE3 TAF1C TAMM41 TAPBPL TAS2R4 TDRD5 TELO2 THBS4 THEM4 THNSL2 TIMM10 TIPIN TMED6 TMEM163 TMEM17 TMEM220 TRAPPC4 TRIM4 TRIM6 TRIM66 TSGA10 TSPAN10 TTC12 TTC3 TTC32 UBE2U UFSP2 VARS2 WASHC1 WDR18 WFDC3 WFIKKN1 XKR9 XRRA1 YBEY ZC3H3 ZFP57 ZNF100 ZNF124 ZNF266 ZNF436 ZNF519 ZNF528 ZNF559 ZNF660 ZNF718 ZNF749 ZNF780A ZNF880 ZNG1A

Column: 12884_2025_7608_MOESM1_ESM.xlsx-Supplementary_Table_S4-Unnamed_2
Genes (285): A3GALT2 AASDH ABO ACCS ACE ACOT2 ACP6 ADA2 ADORA2B AGAP4 AHI1 AKR1C2 AMH ANXA13 AP1S1 AP3B2 AP3S2 APIP ARL16 ARL17A ARL6IP5 ASAH2 ATAD3B ATP23 BCL2L14 BORCS7 BTNL3 C15orf40 C1GALT1 C1QL3 C1orf174 C4A CABCOCO1 CASP9 CBLN3 CCDC154 CCDC32 CCDC40 CCDC57 CCDC82 CCHCR1 CCZ1 CCZ1B CEACAM19 CEP104 CEP192 CGGBP1 CHURC1 CIB2 CIMIP2A CLEC12A CLEC18A COL22A1 CPNE1 CPSF1 CR2 CRIPTO CSGALNACT2 CSTB CWF19L1 CYP2D6 DBF4B DDTL DDX11 DEMA1 DLG5 DNAJC15 DNAJC18 DRC8 DRD2 DRICH1 DUS3L EBPL EMC9 EPS8L1 ERAP1 ERAP2 ERV3-1 ESPL1 EXOSC6 FABP2 FAM47E FGF5 FIGNL1 FKRP FLYWCH1 FMO4 FN3KRP FOXRED1 G6PC2 GATD3 GBP3 GLIPR1L2 GNMT GPC5 GPR108 GPR17 GPX7 GRIA4 GRK4 GRTP1 GSDMA GSTM3 GSTT2 GSTT2B GTF2A1L GTF2H2 H3-3A HAUS4 HIBCH HLA-A HLA-C HLA-DOB HLA-DQA2 HLA-DQB1 HLA-DQB2 HLA-DRB5 HLF HSD17B12 IFI27L2 IFRD1 IGHMBP2 IQGAP1 ITGB3BP KANSL2 KIF6 KNOP1 KNSTRN KRT23 L3MBTL3 LARS1 LCA5L LDHC LIAT1 LRRC37A LRRC37A2 LSG1 LSM7 LY75 LYNX1 LYSMD4 MAB21L4 MAN2C1 MASTL MCM8 MDGA1 METTL27 MICA MIF MORN1 MPV17L MRE11 MRPL19 MRPL21 MRPL23 MRPS10 MTRF1L MXRA7 MYLK4 MYRFL NAAA NAPRT NBPF3 NDUFA10 NDUFS5 NLRP2 NME7 NMRK1 NOL10 NPHP3 NSA2 NSUN2 NUP54 NUP85 ODAD1 PCDHB8 PCGF3 PCP2 PEX6 PGGHG PHLPP2 PIK3C3 PILRA PILRB PLAAT2 PM20D1 PNMA8A POMZP3 PON2 PPIE PPIL3 PPM1E PRELID1 PRH1 PRPF4 PRR15L PSCA PSD4 PSG4 PSG5 PSORS1C1 PWP2 PYROXD2 QRSL1 RALGAPA1 RBM6 RGPD8 RHD RMI2 RPA2 RPL9 RPS26 RRP7A SCAPER SEC14L6 SERF1A SETD9 SFXN4 SIRAL2 SLC13A5 SLC25A26 SLC25A41 SLC35E2B SMIM19 SNX16 SNX19 SOHLH2 SPATA20 SPIRE2 SPSB2 SPTBN5 SRD5A3 SRR STX2 SURF1 SYCE3 TAF1C TAMM41 TAPBPL TAS2R4 TDRD5 TELO2 THBS4 THEM4 THNSL2 TIMM10 TIPIN TMED6 TMEM163 TMEM17 TMEM220 TRAPPC4 TRIM4 TRIM6 TRIM66 TSGA10 TSPAN10 TTC12 TTC3 TTC32 UBE2U UFSP2 VARS2 WDR18 WFDC3 WFIKKN1 XKR9 XRRA1 YBEY ZC3H3 ZFP57 ZNF100 ZNF124 ZNF254 ZNF266 ZNF436 ZNF519 ZNF528 ZNF559 ZNF660 ZNF718 ZNF749 ZNF780A ZNF880 ZNG1A

Column: 12884_2025_7608_MOESM1_ESM.xlsx-Supplementary_Table_S8-Unnamed_8
Genes (5): ACAD10 CCHCR1 FGF5 MUTYH SH2B3
